Paper: PMC6527870
Source: Rummagene, which extracts columns of genes from supplementary tables. Genes are given as human symbols even where the study used another organism, and not in the table's order.

Column: mmc2.xlsx-Blatt1-Gene_name
Caption: Relative to control cells not expressing HA-tagged protein, this analysis identified 101 interacting partners (**Table S1**)  Table S1. Mass Spectrometry Results of Pol II Interactome Data, Related to Figure 1HA-RPB3 was expressed in T-lymphomaMYC-Tet-Off cells treated with doxycycline (MYC OFF, 4 replicates) or in untreated cells (MYC ON, 5 replicates); after HA-immunoprecipitation, co-precipitating proteins were identified by label-free quantitative mass spectrometry. For all identified proteins, enrichment (log2FC) was calculated by comparing the signal to a control immunoprecipitation from cells not expressing HA-RPB3. Significantly enriched proteins are listed in bold. In case a protein was identified in at least 4 individual samples, enrichment for the missing experiments was imputed by the MICE package and put in brackets in order to calculate significance
Genes (750): ABCE1 ABCF1 ABCF2 ACIN1 ACO2 ACTB ACTL6A AHCY ALDH18A1 ALYREF AP2M1 AQR ARGLU1 ARID1A ARL6IP4 ARPC1B ARRB2 ATAD3A ATP5F1A ATP5F1B ATRX BCAS2 BCLAF1 BLM BRD2 BRD7 BRIX1 BTF3 BUB3 BUD13 BUD23 BUD31 C19orf53 CAD CALML5 CAPRIN1 CAT CBFB CBX3 CBX5 CCAR1 CCDC12 CCDC59 CCT2 CCT3 CCT4 CCT5 CCT6A CCT7 CCT8 CDC40 CDC42 CDC5L CDC73 CDK13 CDK7 CDK9 CDKN2AIP CFAP20 CFL1 CGGBP1 CHAMP1 CHD1 CHD4 CHERP CHMP4B CHTOP CLK3 CLTC CMAS CMSS1 CPSF1 CPSF2 CPSF3 CPSF4 CPSF6 CPSF7 CREB1 CRNKL1 CSNK1A1 CSTF1 CSTF2 CSTF3 CTCF CTNNB1 CTNNBL1 CTR9 CUL1 CWC15 CWC22 CWC25 DARS1 DCAF13 DCD DDB1 DDX1 DDX17 DDX18 DDX21 DDX23 DDX27 DDX39A DDX39B DDX41 DDX42 DDX46 DDX47 DDX49 DDX5 DDX50 DDX52 DDX54 DDX55 DDX56 DDX6 DEK DHX15 DHX8 DHX9 DIAPH3 DIMT1 DKC1 DNAJA1 DNAJA2 DNAJB11 DNMT1 DRG1 DSC1 DSP DUT DYNC1H1 DYNLL1 EBNA1BP2 EED EEF1D EEF1G EEF2 EFTUD2 EIF2S1 EIF2S2 EIF3A EIF3B EIF3D EIF3E EIF3F EIF3G EIF3H EIF3I EIF3L EIF3M EIF4A1 EIF4A3 EIF4B EIF5B EIF6 ELAVL1 ELL ELOA ELOB ELOC EMG1 ENO1 EPB41 EPB41L4B ERCC3 ERH ERI1 ETF1 EWSR1 FAM120A FAM32A FAM76B FAU FBL FCF1 FIP1L1 FIZ1 FRG1 FTSJ3 FXR1 FXR2 G3BP1 GAPDH GATA3 GATAD2B GLYR1 GNAI3 GNB2 GNL2 GNL3 GNL3L GRB10 GRWD1 GTF2B GTF2E1 GTF2E2 GTF2F1 GTF2F2 GTF2I GTPBP1 GTPBP4 H1-0 H1-5 H2AC6 H4C1 HADHB HCFC1 HDAC1 HDGFL2 HELLS HMGA1 HMGB1 HMGB2 HMGN2 HNRNPA0 HNRNPA2B1 HNRNPA3 HNRNPAB HNRNPC HNRNPD HNRNPF HNRNPH1 HNRNPK HNRNPL HNRNPM HNRNPR HNRNPU HP1BP3 HSD17B10 HSP90AA1 HSP90AB1 HSPA5 HSPA8 HSPA9 HSPD1 ICE1 IK IKZF5 ILF2 ILF3 INTS1 INTS10 INTS11 INTS12 INTS13 INTS14 INTS2 INTS3 INTS4 INTS5 INTS6 INTS7 INTS8 INTS9 IQGAP1 IWS1 JUP KHDRBS1 KIF22 KIF2A KIF2C KLF13 KLF16 KPNA2 KPNA3 KPNA4 KPNB1 KRR1 KRT1 KRT2 LARP7 LBR LEF1 LEO1 LMNB1 LRRC59 LSM14B LUC7L LUC7L2 LUC7L3 LYAR MACROH2A1 MAFG MAFK MAP7 MARK2 MAT2A MATR3 MAZ MCM2 MCM3 MCM4 MCM5 MCM6 MCM7 MEAF6 MECP2 MED1 MED10 MED11 MED14 MED15 MED16 MED17 MED18 MED19 MED20 MED21 MED22 MED23 MED24 MED25 MED26 MED27 MED30 MED31 MED4 MED6 MED7 MED8 MEPCE METAP1 METTL17 MFAP1 MICU1 MORF4L1 MORF4L2 MPHOSPH10 MRPL40 MRPL46 MRPL48 MRPL9 MTA2 MTREX MYBBP1A MYEF2 MYH9 MYL6 MYO1G NACA NAP1L1 NAT10 NCBP1 NEIL1 NGDN NIP7 NMT1 NOL10 NOLC1 NONO NOP10 NOP14 NOP16 NOP2 NOP56 NOP58 NPM1 NSA2 NSD1 NSF NSUN2 NSUN5 NUCLEOLIN NUDT21 NUMA1 NUP155 NUP93 NXF1 NXT1 PA2G4 PABPC4 PABPN1 PAF1 PARP1 PATZ1 PCBP1 PCF11 PDS5A PDS5B PELO PES1 PGAM5 PHF2 PHF3 PHF5A PHF6 PKM PLEC PLRG1 PNN POGZ POLDIP3 POLR1A POLR2A POLR2B POLR2C POLR2D POLR2E POLR2F POLR2G POLR2H POLR2I POLR2K POLR2L POP1 PPIG PPIH PPIL1 PPIL3 PPIL4 PPP1CA PPP1CB PPP1CC PPP1R10 PPP2CB PPP2R1A PPP2R1B PRDM10 PRDX1 PRP4K PRPF19 PRPF3 PRPF31 PRPF38A PRPF4 PRPF40A PRPF6 PRPF8 PSIP1 PSMC2 PSMC5 PSMD11 PSMD13 PSMD2 PSMD3 PSMD6 PTBP1 PUF60 PUM3 PWP1 PYCR1 PYCR2 RAB1A RACK1 RAE1 RALY RAN RANGAP1 RASA1 RBBP4 RBBP6 RBBP7 RBM10 RBM14 RBM15 RBM17 RBM22 RBM25 RBM26 RBM27 RBM28 RBM39 RBM4 RBM5 RBM8A RBMX RBPJ RBX1 RCC1 RCC2 RECQL5 REXO4 RFC2 RFC4 RIOX1 RIOX2 RNF2 RNPS1 RP9 RPAP2 RPAP3 RPF1 RPF2 RPL10 RPL10A RPL11 RPL12 RPL13 RPL14 RPL15 RPL18 RPL18A RPL19 RPL21 RPL22 RPL22L1 RPL23 RPL23A RPL24 RPL26 RPL27 RPL27A RPL28 RPL3 RPL30 RPL31 RPL32 RPL34 RPL35 RPL35A RPL36 RPL37 RPL37A RPL38 RPL4 RPL5 RPL6 RPL7 RPL7A RPL8 RPL9 RPLP2 RPRD1A RPRD1B RPRD2 RPS11 RPS12 RPS13 RPS14 RPS15 RPS15A RPS17 RPS18 RPS19 RPS19BP1 RPS2 RPS20 RPS21 RPS23 RPS24 RPS25 RPS27 RPS27L RPS28 RPS29 RPS3 RPS3A RPS4X RPS5 RPS6 RPS7 RPS8 RPS9 RPSA RRP12 RRP36 RRS1 RSBN1 RSBN1L RTCB RTF1 RTRAF RUNX2 RUVBL1 RUVBL2 S100A9 SAFB SAP18 SAP30BP SART1 SCAF1 SCAF11 SCAF4 SCAF8 SERBP1 SETD2 SF1 SF3A1 SF3A2 SF3A3 SF3B1 SF3B2 SF3B3 SF3B4 SF3B5 SF3B6 SFPQ SFSWAP SHMT2 SIRT7 SKP1 SLC25A5 SLK SLTM SMAD3 SMARCA4 SMARCA5 SMARCB1 SMARCC1 SMARCC2 SMARCE1 SMC1A SMC2 SMC3 SMC4 SMNDC1 SMU1 SND1 SNIP1 SNRNP200 SNRNP27 SNRNP40 SNRNP70 SNRPA1 SNRPB2 SNRPC SNRPD1 SNRPD2 SNRPD3 SNRPE SNRPF SNU13 SNW1 SON SP1 SP2 SP3 SPOUT1 SREK1 SREK1IP1 SRP14 SRP68 SRP72 SRP9 SRPK1 SRRM1 SRRM2 SRRT SRSF1 SRSF10 SRSF11 SRSF2 SRSF3 SRSF5 SRSF6 SRSF7 SRSF9 SSB SSRP1 STEEP1 SUB1 SUPT16H SUPT5H SUPT6H SYMPK SYNCRIP TAF15 TAF6 TARDBP TCEA1 TCEA3 TCERG1 TCF7 TCP1 TEX10 THOC2 THOC3 THOC5 THRAP3 TMPO TOP1 TOP2A TOP2B TP53BP1 TPI1 TPR TRA2A TRA2B TRIM28 TRIP12 TRIR TRMT10C TRMT112 TRRAP TSR1 TTN TUBA1B TUBB TUBB2A TUBB4B U2AF1 U2AF2 U2SURP UBA52 UBTF UHRF1 UPF3B USP3 USP39 USP7 UTP14A UTP15 UTP18 UTP23 UTP3 VCP VDAC2 VDAC3 VEZF1 VIM VRK1 WBP11 WDR33 WDR43 WDR46 WDR5 WDR82 WTAP WWP1 WWP2 XAB2 XRN2 YARS1 YBX1 YBX3 YTHDC1 ZBTB14 ZC3H18 ZCCHC17 ZKSCAN1 ZNF146 ZNF148 ZNF197 ZNF207 ZNF281 ZNF292 ZNF319 ZNF444 ZNF48 ZNF524 ZNF593 ZNF652 ZNF691 ZNF740 ZNF771 ZNF787 ZNF865 ZRANB2 ZSCAN21 ZSCAN25

Column: mmc3.xlsx-Blatt1-Gene_names
Caption: liberate most of cellular MYC (Figure 2B). HA-IP followed by qMS identified 88 proteins (**Table S2**)  Table S2. Mass Spectrometry Results of MYC Interactome Data, Related to Figure 2HA-MYC was expressed in T-lymphomaMYC-Tet-Off or U2OS cells; after HA-immunoprecipitation, co-precipitating proteins were identified by label-free quantitative mass spectrometry. For all identified proteins, enrichment (log2FC) was calculated by comparing the signal to a control immunoprecipitation from cells not expressing HA-MYC. Significantly enriched proteins are listed in bold
Genes (980): AATF ABCB7 ABCE1 ABCF1 ABCF2 ABT1 ACACA ACIN1 ACO2 ACP1 ACTB ACTL6A ACTN1 ACTN4 ACTR1A ADK ADNP AFG2A AHCY AHNAK AIFM1 AIMP2 AKAP17A ALDH18A1 ALDOA ALYREF ANKRD44 ANP32E AP1B1 AP2A1 AP2B1 AP2M1 APEX1 AQR ARF4 ARG1 ARGLU1 ARHGEF1 ARHGEF39 ARL6IP4 ARL8A ARPC3 ARRB2 ASF1A ASH2L ATAD3A ATF1 ATIC ATP1A1 ATP2A2 ATP5F1A ATP5F1B ATP5F1C ATP5PO AZGP1 BAG2 BANF1 BARX1 BCLAF1 BDH1 BLM BMS1 BOP1 BRD7 BRD9 BRIX1 BTF3 BUB3 BUD13 BUD31 BYSL C1QA C1orf35 C3 CAAP1 CACTIN CACYBP CAD CANX CAPZA1 CAPZB CAT CBFB CBX3 CBX4 CBX6 CCAR2 CCDC137 CCDC59 CCDC86 CCNL1 CCNT1 CCT2 CCT3 CCT4 CCT5 CCT6A CCT7 CCT8 CDC40 CDC42 CDC5L CDC73 CDK12 CDK13 CDK9 CENATAC CFAP20 CFL1 CHAMP1 CHD1 CHD4 CHD8 CHERP CHTOP CIRSR CLASP2 CLK3 CLPX CLTC CMSS1 CNOT1 COPA COPB1 COPB2 COPG1 CORO1C CPSF1 CPSF2 CPSF3 CPSF4 CPSF6 CPSF7 CRNKL1 CS CSDE1 CSE1L CSNK2A2 CSTA CSTF1 CSTF3 CTCF CTNNB1 CTPS1 CUL1 CUL2 CUL4A CWC15 CWC22 CWC25 CXXC1 CYB5A CYC1 DARS1 DCAF1 DCAF13 DCD DDB1 DDX1 DDX10 DDX17 DDX18 DDX21 DDX23 DDX24 DDX27 DDX28 DDX31 DDX39A DDX41 DDX46 DDX47 DDX49 DDX5 DDX50 DDX51 DDX52 DDX54 DDX55 DDX56 DDX6 DEK DENND2D DHX15 DHX16 DHX29 DHX33 DHX35 DHX37 DHX8 DHX9 DIAPH3 DIMT1 DKC1 DMAP1 DNAJA1 DNAJA2 DNAJA3 DNAJB11 DNAJC13 DNAJC7 DNAJC9 DNM2 DNMT1 DNTTIP2 DPF2 DPM1 DPY30 DPYSL2 DSC1 DSP DUT DYNC1H1 EBNA1BP2 EED EEF1B2 EEF1D EEF1G EEF2 EFTUD2 EIF2S1 EIF2S2 EIF3A EIF3B EIF3D EIF3E EIF3F EIF3G EIF3H EIF3I EIF3L EIF3M EIF4A3 EIF5A EIF5B EIF6 ELAVL1 ELOB ELOC ELP1 EME1 EMG1 ENO1 ENY2 EP400 EPB41 EPB41L2 EPB41L3 EPB41L4B EPB41L5 EPRS1 ERCC3 ERH ESF1 ESYT1 EWSR1 FAM120A FAM133B FAM32A FASN FAU FBL FBXL6 FBXW7 FCF1 FEM1B FIP1L1 FIZ1 FLII FLNA FRG1 FTSJ3 FXR1 G3BP1 G3BP2 GAPDH GAR1 GART GATAD2B GCN1 GDI2 GFPT1 GLYR1 GMPS GNAI3 GNB2 GNL2 GNL3 GNL3L GOT2 GPAM GPATCH8 GRB10 GRB7 GRWD1 GTF2B GTF2F1 GTF2F2 GTF2H4 GTF2I GTF3A GTF3C1 GTF3C3 GTPBP1 GTPBP2 GTPBP4 H1-0 H1-2 H1-5 H2BC13 H4C1 HADHA HADHB HCFC1 HDAC1 HDAC2 HDLBP HEATR1 HELLS HIRA HMGXB4 HNRNPA0 HNRNPA2B1 HNRNPA3 HNRNPAB HNRNPC HNRNPD HNRNPF HNRNPH1 HNRNPK HNRNPL HNRNPM HNRNPR HNRNPU HP1BP3 HSD17B10 HSP90AA1 HSP90AB1 HSP90B1 HSPA14 HSPA4 HSPA5 HSPA8 HSPA9 HSPD1 HSPH1 HUWE1 IARS1 IDH3A IK IKZF1 IKZF4 IKZF5 ILF2 ILF3 IMMT IMP3 IMP4 IMPDH2 ING5 INTS3 INTS6 IPO5 IPO7 IQGAP1 KAT8 KDM1A KHDRBS1 KIF23 KIF2A KIF2C KLF13 KLF16 KNOP1 KPNA2 KPNA3 KPNA4 KPNB1 KRR1 LARP1 LARP7 LARS1 LCP1 LDHA LIG1 LMNB1 LRRC47 LSM14B LUC7L LUC7L2 LUC7L3 LYAR MACIR MACROH2A1 MAD2L1 MAFG MAFK MAGOHB MAK16 MAP1B MAP7 MAP7D1 MAPK1 MARK3 MASP1 MAT2A MATR3 MAX MAZ MCM2 MCM3 MCM4 MCM5 MCM6 MCM7 MDH2 MDN1 MED19 MEPCE METAP1 METTL13 METTL17 MFAP1 MICU1 MORF4L1 MPHOSPH10 MPP1 MRPL15 MRPL2 MRPL22 MRPL41 MRPL46 MRPL48 MRPL9 MRPS12 MRPS16 MRPS22 MRPS25 MRTO4 MSH2 MSH6 MSN MTA2 MTHFD1 MTHFD1L MTREX MTSS1 MYBBP1A MYC MYCBP2 MYH9 MYL6 MYNN MYO1C MYO1D MYO1G MYO5A NACA NACC1 NAP1L1 NASP NAT10 NCAPD2 NCBP1 NDUFS3 NEDD4 NGDN NKAP NMT1 NOC2L NOL10 NOL12 NOM1 NONO NOP14 NOP16 NOP2 NOP56 NOP58 NOP9 NPM1 NRF1 NSA2 NSD1 NSD2 NSF NSUN2 NSUN5 NUCLEOLIN NUDT21 NUP155 NUP93 NXF1 NXT1 OGA OGT OSBPL7 P4HB PA2G4 PABPC4 PABPN1 PAF1 PAICS PARP1 PATZ1 PAXBP1 PAXIP1 PBDC1 PBRM1 PCBP1 PCBP2 PCMT1 PCNA PDCD11 PDCD4 PDIA3 PDIA6 PDS5A PDS5B PES1 PFKL PGAM5 PGK1 PHB1 PHB2 PHC2 PHF5A PHF6 PHGDH PIP PKM PLEC PLK1 PLRG1 PNN PNO1 POC1A POLDIP2 POLDIP3 POLE POLR1A POLR1B POLR2A POLR2B POLR2C POLR2H POLRMT POP1 PPFIBP1 PPIA PPIB PPIE PPIG PPIH PPIL1 PPIL2 PPIL4 PPP1CA PPP1CB PPP1CC PPP2CA PPP2R1A PPP2R2A PPP6R3 PRDM10 PRDM15 PRDX1 PRMT1 PRP4K PRPF19 PRPF3 PRPF31 PRPF38A PRPF38B PRPF4 PRPF40A PRPF6 PRPF8 PRPS1 PRPSAP1 PSIP1 PSMA1 PSMA2 PSMA3 PSMA4 PSMA5 PSMA6 PSMA7 PSMB1 PSMB2 PSMB3 PSMB5 PSMC1 PSMC2 PSMC3 PSMC4 PSMC5 PSMC6 PSMD1 PSMD11 PSMD12 PSMD13 PSMD14 PSMD2 PSMD3 PSMD4 PSMD6 PSMD7 PSMD8 PSME3 PTBP1 PTGES3 PTPN14 PUF60 PUM3 PWP1 PYCR2 RAB11FIP5 RAB1B RAB7A RACK1 RAD21 RAD50 RALY RAN RARS1 RBBP4 RBBP6 RBBP7 RBM10 RBM14 RBM22 RBM25 RBM26 RBM27 RBM28 RBM39 RBM8A RBMX RBMX2 RCC2 RECQL REXO4 RFC2 RFC3 RFC4 RFC5 RIF1 RIOX1 RIOX2 RNF138 RNF2 RNPS1 RP9 RPA1 RPF1 RPF2 RPL10 RPL10A RPL11 RPL12 RPL13 RPL14 RPL15 RPL18 RPL18A RPL19 RPL21 RPL22 RPL22L1 RPL23 RPL23A RPL24 RPL26 RPL27 RPL27A RPL28 RPL3 RPL30 RPL31 RPL32 RPL34 RPL35 RPL35A RPL36 RPL37 RPL37A RPL38 RPL4 RPL5 RPL6 RPL7 RPL7A RPL7L1 RPL8 RPL9 RPLP2 RPN1 RPP14 RPP30 RPS11 RPS12 RPS13 RPS14 RPS15 RPS15A RPS16 RPS17 RPS18 RPS19 RPS19BP1 RPS2 RPS20 RPS23 RPS24 RPS25 RPS27A RPS27L RPS28 RPS29 RPS3 RPS3A RPS4X RPS5 RPS6 RPS7 RPS8 RPS9 RPSA RPUSD4 RRP12 RRP36 RRP7A RRS1 RSBN1 RSBN1L RSRC1 RTCB RTRAF RUNX2 RUVBL1 RUVBL2 S100A8 S100A9 SAFB SAP18 SART1 SCAF1 SCAF4 SCAF8 SDAD1 SDF2L1 SEC61A1 SEH1L SERBP1 SF1 SF3A1 SF3A2 SF3A3 SF3B1 SF3B2 SF3B3 SF3B4 SF3B5 SF3B6 SFPQ SFSWAP SHMT2 SIN3A SIRT7 SKIC2 SKP1 SLC25A1 SLC25A11 SLC25A12 SLC25A13 SLC25A3 SLC25A5 SLC25A6 SLK SLTM SMARCA4 SMARCA5 SMARCB1 SMARCC1 SMARCD2 SMC1A SMC2 SMC3 SMC4 SMCHD1 SMU1 SND1 SNIP1 SNRNP200 SNRNP27 SNRNP40 SNRNP70 SNRPA1 SNRPB2 SNRPC SNRPD1 SNRPD2 SNRPD3 SNRPE SNU13 SNW1 SNX1 SNX18 SNX5 SON SP1 SP2 SP3 SPOCK2 SPOUT1 SPTBN1 SREK1 SREK1IP1 SRM SRP14 SRP68 SRP72 SRP9 SRPK1 SRRM1 SRRM2 SRRT SRSF1 SRSF10 SRSF11 SRSF2 SRSF3 SRSF5 SRSF6 SRSF7 SSB SSR1 SSR4 SSRP1 STAT5B STAU1 STEEP1 STIP1 STRAP SUB1 SUPT16H SUPT5H SUPT6H SYMPK SYNCRIP TAF10 TAF2 TAF6L TAF8 TAOK1 TARDBP TARS1 TBC1D10B TCERG1 TCF12 TCOF1 TCP1 TECR TFB1M TFIP11 THAP11 THOC2 THRAP3 TIMM50 TKT TLN1 TMEM263 TMPO TNPO1 TOP1 TOP2A TOP2B TP53BP1 TPI1 TRA2A TRA2B TRAP1 TRIM28 TRIP12 TRMT10C TRMT112 TRRAP TUBA1A TUBA1B TUBA4A TUBB TUBB2B TUBB3 TUBB4B TUFM TXN TXNL1 U2AF1 U2AF2 U2SURP UBA1 UBA2 UBAP2L UBE2C UBR4 UBR5 UBTF UFM1 UMPS UPF1 UPF3B USP5 USP7 UTP11 UTP14A UTP18 UTP20 UTP23 UTP3 UTP4 VANGL2 VARS1 VCP VDAC3 VEZF1 VIM VRK1 WBP11 WDR12 WDR26 WDR3 WDR33 WDR43 WDR46 WDR5 WDR6 WDR74 WDR83 WRNIP1 WWC1 WWP1 WWP2 XAB2 XPO1 XRN2 YARS1 YBX1 YBX3 YME1L1 YTHDC1 YTHDF2 YWHAB YWHAE YWHAG YWHAQ YWHAZ ZAP70 ZBTB24 ZBTB7A ZC3H18 ZCCHC17 ZFP64 ZNF148 ZNF281 ZNF319 ZNF444 ZNF48 ZNF532 ZNF593 ZNF638 ZNF652 ZNF653 ZNF668 ZNF740 ZNF771 ZNF800 ZRANB2 ZSCAN21 ZSCAN25
